Gene lists read by software from the paper's tables and supplementary files (Rummagene). Names were converted to human gene symbols, whatever the organism studied; row order is not kept.

Genes (14): AURKA, BRD4, CDK7, CDK9, FBXW7, HDAC9, HUWE1, JMJD6, PIAS2, PIN1, PLK1, PRMT5, PTPA, USP7
Column: 12672_2025_Article_1761.nxml-Table_4-MYC_associated_targets

Paper: PMC11711608
